Paper: PMC4679398
Source: Rummagene, which extracts columns of genes from supplementary tables. Genes are given as human symbols even where the study used another organism, and not in the table's order.

Column: ijbsv12p0053.nxml--Gene
Caption: PVDF membranes (Millipore, USA), and immunoblotted overnight at 4°C with monoclonal rabbit anti-Aurora B (**1**)  Primer sequences of specific genesCollaOPNPPAR-γLPLAFBALBNSENFMMBPGFAPMap2Oct-4NANOGSOX2CD44CD29CD73GAPDH
Genes (14): ALB, CD44, ENO2, GAPDH, GFAP, ITGB1, LPL, MBP, NANOG, NEFM, NT5E, POU5F1, SOX2, SPP1
